Source: Rummagene, which extracts columns of genes from supplementary tables. Genes are given as human symbols even where the study used another organism, and not in the table's order.

Genes (28): AKAP13, ALPK3, ARHGAP11A, ARNT2, ATP10A, CEMIP, CERS3, CGNL1, EHD4, GABRB3, GABRG3, INO80, LINS1, MCTP2, MEGF11, MYO5C, NTRK3, ONECUT1, PAQR5, RYR3, SH3GL3, SLC27A2, SLC28A1, ST8SIA2, TJP1, TLN2, USP8, WDR72
Column: v1.xml-Table_1-Chromosome_20

Genes (26): BFSP1, BPI, BPIFB4, CDH4, COL9A3, DTD1, EPB41L1, EYA2, GNRH2, HAO1, HNF4A, KIF16B, MACROD2, MYBL2, PAK5, PCSK2, PLCB1, PTPRT, RIN2, RNF24, SLC24A3, SPTLC3, TOP1, TOX2, TSHZ2, ZHX3
Column: v1.xml-Table_1-Unnamed_4

Paper: PMC3613288
